Paper: PMC9279145
Gene lists read by software from the paper's tables and supplementary files (Rummagene). Names were converted to human gene symbols, whatever the organism studied; row order is not kept.

Column: 41588_2022_1102_MOESM3_ESM.xlsx-Supp_Table_5-Unnamed_4
Caption: to as the Sei model that enables the base-level interpretation of sequences by predicting 2**1**  Supplementary Tables 1–5
Genes (54): PROCR, CHM, F8, PKLR, UROS, TBX22, POMT1, F7, SPR, IL2RG, HBD, GP1BB, APOA1, UNC13D, NAGS, BTK, HNF4A, GJB2, HBG2, HBG1, LDLR, APC, ANKRD26, COL7A1, F11, NRGN, PROS1, PRKN, TERT, HNF1A, CYBB, GJC2, FTL, HK1, SHH, CDKN2A, PTF1A, CFH, GABRB3, GALT, HBB, KLF1, HAMP, FECH, RB1, HBM, RAPSN, PIGY, PTEN, F9, TTPA, ATM, LPL, PROC
